Paper: PMC10104878 (part 99 of 99)
Source: Rummagene, which extracts columns of genes from supplementary tables. Genes are given as human symbols even where the study used another organism, and not in the table's order.

Column: 41419_2023_5788_MOESM4_ESM.txt--Unnamed_332
Caption: combining the ARACNe inferred TF targets and the TF target database (ARACNe_hTFtarget_combined, Supplementary Table **S3**)  Supplementary Table S3
Genes (9): TOMM22 RBM19 DDB2 DNAH17 PAIP1 PPP1R12A SOS2 AP4B1 FURIN

Column: 41419_2023_5788_MOESM4_ESM.txt--Unnamed_333
Caption: combining the ARACNe inferred TF targets and the TF target database (ARACNe_hTFtarget_combined, Supplementary Table **S3**)  Supplementary Table S3
Genes (9): TOP3B SERBP1 PDGFRB PXN ZNF684 ASAH1 CREBBP S1PR4 MVP

Column: 41419_2023_5788_MOESM4_ESM.txt--Unnamed_334
Caption: combining the ARACNe inferred TF targets and the TF target database (ARACNe_hTFtarget_combined, Supplementary Table **S3**)  Supplementary Table S3
Genes (9): SCO2 TRAK1 ZFAND5 VEZF1 LIN54 RPS7 ITGB3 SYMPK MATN4

Column: 41419_2023_5788_MOESM4_ESM.txt--Unnamed_335
Caption: combining the ARACNe inferred TF targets and the TF target database (ARACNe_hTFtarget_combined, Supplementary Table **S3**)  Supplementary Table S3
Genes (9): E2F4 FGF17 SLC12A7 IRS2 TSC2 FGFBP3 TNFAIP2 MRPL42 GGCX

Column: 41419_2023_5788_MOESM4_ESM.txt--Unnamed_336
Caption: combining the ARACNe inferred TF targets and the TF target database (ARACNe_hTFtarget_combined, Supplementary Table **S3**)  Supplementary Table S3
Genes (9): AQP10 ABCD3 TUBA1C DLGAP4 DCTN4 SLC16A14 KIAA0040 C1QBP BATF2

Column: 41419_2023_5788_MOESM4_ESM.txt--Unnamed_337
Caption: combining the ARACNe inferred TF targets and the TF target database (ARACNe_hTFtarget_combined, Supplementary Table **S3**)  Supplementary Table S3
Genes (9): ACTN3 PSMB1 TXNIP FOSL2 UBA6 CSNK1G2 DYNC1LI2 BAG5 TPM1

Column: 41419_2023_5788_MOESM4_ESM.txt--Unnamed_338
Caption: combining the ARACNe inferred TF targets and the TF target database (ARACNe_hTFtarget_combined, Supplementary Table **S3**)  Supplementary Table S3
Genes (9): TMEM63A GNA15 UAP1L1 RCOR3 LYPLA1 C4orf46 SYT8 GMPS SLC1A3

Column: 41419_2023_5788_MOESM4_ESM.txt--Unnamed_339
Caption: combining the ARACNe inferred TF targets and the TF target database (ARACNe_hTFtarget_combined, Supplementary Table **S3**)  Supplementary Table S3
Genes (8): LTO1 AHCTF1 UBE2G2 ACP2 NAMPT ADNP2 SMU1 OAS2

Column: 41419_2023_5788_MOESM4_ESM.txt--Unnamed_340
Caption: combining the ARACNe inferred TF targets and the TF target database (ARACNe_hTFtarget_combined, Supplementary Table **S3**)  Supplementary Table S3
Genes (9): BTF3 FERMT3 PRKCD PPP2R5E UBE2M CAND2 ABHD5 PRKACA ARTN

Column: 41419_2023_5788_MOESM4_ESM.txt--Unnamed_341
Caption: combining the ARACNe inferred TF targets and the TF target database (ARACNe_hTFtarget_combined, Supplementary Table **S3**)  Supplementary Table S3
Genes (9): POGZ SEC31A PER1 DUOXA1 EXOC5 UBTF PTX3 MTF2 ITPRIP

Column: 41419_2023_5788_MOESM4_ESM.txt--Unnamed_342
Caption: combining the ARACNe inferred TF targets and the TF target database (ARACNe_hTFtarget_combined, Supplementary Table **S3**)  Supplementary Table S3
Genes (9): ALG13 SDHC USF2 ASF1A CYTH1 NFKBIZ CLDN6 RTP4 PASK

Column: 41419_2023_5788_MOESM4_ESM.txt--Unnamed_343
Caption: combining the ARACNe inferred TF targets and the TF target database (ARACNe_hTFtarget_combined, Supplementary Table **S3**)  Supplementary Table S3
Genes (9): TERF1 TAPBP GTF3A USP10 RNF149 CLDN9 YIPF2 ANPEP ATMIN

Column: 41419_2023_5788_MOESM4_ESM.txt--Unnamed_344
Caption: combining the ARACNe inferred TF targets and the TF target database (ARACNe_hTFtarget_combined, Supplementary Table **S3**)  Supplementary Table S3
Genes (9): NCAPD3 CTPS2 PKMYT1 EXOSC8 USP11 ZC3H12A STK10 TOPORS CARD16

Column: 41419_2023_5788_MOESM4_ESM.txt--Unnamed_345
Caption: combining the ARACNe inferred TF targets and the TF target database (ARACNe_hTFtarget_combined, Supplementary Table **S3**)  Supplementary Table S3
Genes (9): PICALM R3HDM1 CREB1 USP21 RASSF5 STOML2 CEP76 RILPL2 KCNQ4

Column: 41419_2023_5788_MOESM4_ESM.txt--Unnamed_346
Caption: combining the ARACNe inferred TF targets and the TF target database (ARACNe_hTFtarget_combined, Supplementary Table **S3**)  Supplementary Table S3
Genes (9): TIMP2 SOCS3 MRPS18B VAC14 MYLK3 SPOCD1 PITPNB EML2 LIN7C

Column: 41419_2023_5788_MOESM4_ESM.txt--Unnamed_347
Caption: combining the ARACNe inferred TF targets and the TF target database (ARACNe_hTFtarget_combined, Supplementary Table **S3**)  Supplementary Table S3
Genes (9): IL4R MRPL18 RIC8B PDCL UBA7 VARS1 METRNL C1orf105 STXBP4

Column: 41419_2023_5788_MOESM4_ESM.txt--Unnamed_348
Caption: combining the ARACNe inferred TF targets and the TF target database (ARACNe_hTFtarget_combined, Supplementary Table **S3**)  Supplementary Table S3
Genes (9): GABPB1 VEGFB ATP13A3 TAF10 CNOT3 CKAP2 SERTAD1 S1PR2 TRAPPC4

Column: 41419_2023_5788_MOESM4_ESM.txt--Unnamed_349
Caption: combining the ARACNe inferred TF targets and the TF target database (ARACNe_hTFtarget_combined, Supplementary Table **S3**)  Supplementary Table S3
Genes (9): ARID4A DISC1 CSF2RB NOP10 TMEM50B HPS1 ACTN4 ODAD1 WIZ

Column: 41419_2023_5788_MOESM4_ESM.txt--Unnamed_350
Caption: combining the ARACNe inferred TF targets and the TF target database (ARACNe_hTFtarget_combined, Supplementary Table **S3**)  Supplementary Table S3
Genes (9): RECQL5 RPS27L PTGR3 IFITM3 RECQL FBXO38 ACTB PDLIM7 XAB2

Column: 41419_2023_5788_MOESM4_ESM.txt--Unnamed_351
Caption: combining the ARACNe inferred TF targets and the TF target database (ARACNe_hTFtarget_combined, Supplementary Table **S3**)  Supplementary Table S3
Genes (9): SMAD5 XPO7 GRAP2 PLP2 DGKA ZNF326 DERA RELB RCAN3

Column: 41419_2023_5788_MOESM4_ESM.txt--Unnamed_352
Caption: combining the ARACNe inferred TF targets and the TF target database (ARACNe_hTFtarget_combined, Supplementary Table **S3**)  Supplementary Table S3
Genes (9): NUP54 SMURF2 HSPB9 ZC3H7A TP53I11 ECHDC1 ITPR3 C1orf162 YIPF5

Column: 41419_2023_5788_MOESM4_ESM.txt--Unnamed_353
Caption: combining the ARACNe inferred TF targets and the TF target database (ARACNe_hTFtarget_combined, Supplementary Table **S3**)  Supplementary Table S3
Genes (9): ZFP36 B3GAT3 ZBED5 PSMC3IP CREB5 YWHAE NAPSA CSTB AIDA

Column: 41419_2023_5788_MOESM4_ESM.txt--Unnamed_354
Caption: combining the ARACNe inferred TF targets and the TF target database (ARACNe_hTFtarget_combined, Supplementary Table **S3**)  Supplementary Table S3
Genes (9): HELLS REL CUL7 TIMM8B ZFP36L2 SPATA6 GREB1 ZER1 GLMP

Column: 41419_2023_5788_MOESM4_ESM.txt--Unnamed_355
Caption: combining the ARACNe inferred TF targets and the TF target database (ARACNe_hTFtarget_combined, Supplementary Table **S3**)  Supplementary Table S3
Genes (9): BCAT2 VASP PSMG2 FBXO32 THAP9 MEIS2 HMGCR CAPN11 ZFAND3

Column: 41419_2023_5788_MOESM4_ESM.txt--Unnamed_356
Caption: combining the ARACNe inferred TF targets and the TF target database (ARACNe_hTFtarget_combined, Supplementary Table **S3**)  Supplementary Table S3
Genes (9): ZFYVE9 NAP1L1 FADD GPR84 PPP4R3A HNRNPD IL17F WDR12 FSTL3

Column: 41419_2023_5788_MOESM4_ESM.txt--Unnamed_357
Caption: combining the ARACNe inferred TF targets and the TF target database (ARACNe_hTFtarget_combined, Supplementary Table **S3**)  Supplementary Table S3
Genes (9): TGFB1 ZNF212 RPS19 ZNF614 CHRM5 ORMDL2 THAP12 KIF11 TTLL3

Column: 41419_2023_5788_MOESM4_ESM.txt--Unnamed_358
Caption: combining the ARACNe inferred TF targets and the TF target database (ARACNe_hTFtarget_combined, Supplementary Table **S3**)  Supplementary Table S3
Genes (9): CDC73 ZNF281 LRP4 SLC39A7 COMTD1 VEGFB IL10RA SENP7 MED21

Column: 41419_2023_5788_MOESM4_ESM.txt--Unnamed_359
Caption: combining the ARACNe inferred TF targets and the TF target database (ARACNe_hTFtarget_combined, Supplementary Table **S3**)  Supplementary Table S3
Genes (9): ARHGEF17 ADAM12 BRI3 MLH1 NUP37 HMGN3 ZNF428 RNFT1 LARGE2

Column: 41419_2023_5788_MOESM4_ESM.txt--Unnamed_360
Caption: combining the ARACNe inferred TF targets and the TF target database (ARACNe_hTFtarget_combined, Supplementary Table **S3**)  Supplementary Table S3
Genes (9): CLDND2 APIP MYO10 DAB2 RABGAP1L SCYL2 PRKCI TCN2 ZNF76

Column: 41419_2023_5788_MOESM4_ESM.txt--Unnamed_361
Caption: combining the ARACNe inferred TF targets and the TF target database (ARACNe_hTFtarget_combined, Supplementary Table **S3**)  Supplementary Table S3
Genes (9): OSMR SEC61B RPL26L1 TPM2 PODN TMEM97 NASP YIPF5 ZXDB

Column: 41419_2023_5788_MOESM4_ESM.txt--Unnamed_362
Caption: combining the ARACNe inferred TF targets and the TF target database (ARACNe_hTFtarget_combined, Supplementary Table **S3**)  Supplementary Table S3
Genes (9): PMM2 ACOT8 PDGFB ISCA1 NUP88 TCF7L2 LCP1 C20orf144 RRP15

Column: 41419_2023_5788_MOESM4_ESM.txt--Unnamed_363
Caption: combining the ARACNe inferred TF targets and the TF target database (ARACNe_hTFtarget_combined, Supplementary Table **S3**)  Supplementary Table S3
Genes (9): TSSC4 ADRA1D TIGAR FAM114A1 FUBP3 SCAPER NFKBIE RBBP9 SEC14L2

Column: 41419_2023_5788_MOESM4_ESM.txt--Unnamed_364
Caption: combining the ARACNe inferred TF targets and the TF target database (ARACNe_hTFtarget_combined, Supplementary Table **S3**)  Supplementary Table S3
Genes (9): ABI2 CCDC27 SBNO2 SYT17 CKLF NPM1 APBB3 SP3 IL15RA

Column: 41419_2023_5788_MOESM4_ESM.txt--Unnamed_365
Caption: combining the ARACNe inferred TF targets and the TF target database (ARACNe_hTFtarget_combined, Supplementary Table **S3**)  Supplementary Table S3
Genes (9): CTSC CDC42EP1 FASTKD3 PLCB4 DNAJC10 CDK5 TEX44 SMARCA5 BCL3

Column: 41419_2023_5788_MOESM4_ESM.txt--Unnamed_366
Caption: combining the ARACNe inferred TF targets and the TF target database (ARACNe_hTFtarget_combined, Supplementary Table **S3**)  Supplementary Table S3
Genes (9): NIBAN1 MX2 N4BP1 POLR2F SIGMAR1 DQX1 DTWD1 ACOX1 PLK3

Column: 41419_2023_5788_MOESM4_ESM.txt--Unnamed_367
Caption: combining the ARACNe inferred TF targets and the TF target database (ARACNe_hTFtarget_combined, Supplementary Table **S3**)  Supplementary Table S3
Genes (9): PTPRCAP ZNF280D CD2BP2 EXTL1 HCK RAD54B HNRNPH1 FES SENP5

Column: 41419_2023_5788_MOESM4_ESM.txt--Unnamed_368
Caption: combining the ARACNe inferred TF targets and the TF target database (ARACNe_hTFtarget_combined, Supplementary Table **S3**)  Supplementary Table S3
Genes (9): FNBP1L TNFSF13 UBOX5 RBM14 IDUA FKBP15 CASP10 KRAS RWDD1

Column: 41419_2023_5788_MOESM4_ESM.txt--Unnamed_369
Caption: combining the ARACNe inferred TF targets and the TF target database (ARACNe_hTFtarget_combined, Supplementary Table **S3**)  Supplementary Table S3
Genes (8): PRPF38B MAPK8IP3 NUDT6 TAF1B RCE1 REL TOMM40 RNF144B

Column: 41419_2023_5788_MOESM4_ESM.txt--Unnamed_370
Caption: combining the ARACNe inferred TF targets and the TF target database (ARACNe_hTFtarget_combined, Supplementary Table **S3**)  Supplementary Table S3
Genes (8): EHD2 PMVK ARPC2 RPL22 CNOT7 GFRA3 CMTM7 RFWD3

Column: 41419_2023_5788_MOESM4_ESM.txt--Unnamed_371
Caption: combining the ARACNe inferred TF targets and the TF target database (ARACNe_hTFtarget_combined, Supplementary Table **S3**)  Supplementary Table S3
Genes (8): VENTX CASP10 SP110 RPL15 CFL1 LRRC40 HLA-E LRRC1

Column: 41419_2023_5788_MOESM4_ESM.txt--Unnamed_372
Caption: combining the ARACNe inferred TF targets and the TF target database (ARACNe_hTFtarget_combined, Supplementary Table **S3**)  Supplementary Table S3
Genes (8): STARD3 BMP10 CFLAR VMO1 TRADD MCM10 MED17 ACTR8

Column: 41419_2023_5788_MOESM4_ESM.txt--Unnamed_373
Caption: combining the ARACNe inferred TF targets and the TF target database (ARACNe_hTFtarget_combined, Supplementary Table **S3**)  Supplementary Table S3
Genes (8): TMEM106B PRKCH PRKD1 PIGP ARHGAP9 CCDC88B SLC27A4 PTP4A2

Column: 41419_2023_5788_MOESM4_ESM.txt--Unnamed_374
Caption: combining the ARACNe inferred TF targets and the TF target database (ARACNe_hTFtarget_combined, Supplementary Table **S3**)  Supplementary Table S3
Genes (8): AGTRAP RAB35 RNF20 YBX1 ITIH4 TSR1 THAP10 WDR62

Column: 41419_2023_5788_MOESM4_ESM.txt--Unnamed_375
Caption: combining the ARACNe inferred TF targets and the TF target database (ARACNe_hTFtarget_combined, Supplementary Table **S3**)  Supplementary Table S3
Genes (8): MYO1F OGFR ATF1 GTPBP8 GPR21 SOCS3 RAB8A METTL3

Column: 41419_2023_5788_MOESM4_ESM.txt--Unnamed_376
Caption: combining the ARACNe inferred TF targets and the TF target database (ARACNe_hTFtarget_combined, Supplementary Table **S3**)  Supplementary Table S3
Genes (6): CDC37 TPM4 ANKRD50 GRIN2D CTF1 SAMSN1

Column: 41419_2023_5788_MOESM4_ESM.txt--Unnamed_377
Caption: combining the ARACNe inferred TF targets and the TF target database (ARACNe_hTFtarget_combined, Supplementary Table **S3**)  Supplementary Table S3
Genes (6): ZFP14 ABCB8 GUCA2A GBE1 RBCK1 BTN3A1

Column: 41419_2023_5788_MOESM4_ESM.txt--Unnamed_378
Caption: combining the ARACNe inferred TF targets and the TF target database (ARACNe_hTFtarget_combined, Supplementary Table **S3**)  Supplementary Table S3
Genes (6): BTN3A2 SERPINH1 ATP6AP1 GZF1 ZNF837 H1-1

Column: 41419_2023_5788_MOESM4_ESM.txt--Unnamed_379
Caption: combining the ARACNe inferred TF targets and the TF target database (ARACNe_hTFtarget_combined, Supplementary Table **S3**)  Supplementary Table S3
Genes (6): FTO DEDD2 CSNK1D EXOSC6 SLC11A1 ANO9

Column: 41419_2023_5788_MOESM4_ESM.txt--Unnamed_380
Caption: combining the ARACNe inferred TF targets and the TF target database (ARACNe_hTFtarget_combined, Supplementary Table **S3**)  Supplementary Table S3
Genes (6): PTPN22 ZFP36L1 KCNC3 CLN3 DSCC1 STAT5A

Column: 41419_2023_5788_MOESM4_ESM.txt--Unnamed_381
Caption: combining the ARACNe inferred TF targets and the TF target database (ARACNe_hTFtarget_combined, Supplementary Table **S3**)  Supplementary Table S3
Genes (6): WDR59 MYO7A VIM ZC3H18 KCNJ5 NBEAL2

Column: 41419_2023_5788_MOESM4_ESM.txt--Unnamed_382
Caption: combining the ARACNe inferred TF targets and the TF target database (ARACNe_hTFtarget_combined, Supplementary Table **S3**)  Supplementary Table S3
Genes (6): ADGRE2 TBC1D20 BAX P2RY11 CCDC82 LMF2

Column: 41419_2023_5788_MOESM4_ESM.txt--Unnamed_383
Caption: combining the ARACNe inferred TF targets and the TF target database (ARACNe_hTFtarget_combined, Supplementary Table **S3**)  Supplementary Table S3
Genes (6): ANGPTL4 CAP1 SLTM FLNB SHANK1 COL6A1

Column: 41419_2023_5788_MOESM4_ESM.txt--Unnamed_384
Caption: combining the ARACNe inferred TF targets and the TF target database (ARACNe_hTFtarget_combined, Supplementary Table **S3**)  Supplementary Table S3
Genes (6): SUSD6 VAT1 MYL6B TNC C10orf88 SDK2

Column: 41419_2023_5788_MOESM4_ESM.txt--Unnamed_385
Caption: combining the ARACNe inferred TF targets and the TF target database (ARACNe_hTFtarget_combined, Supplementary Table **S3**)  Supplementary Table S3
Genes (6): CEP70 CS SNX9 SACK1E BRD2 TMBIM1

Column: 41419_2023_5788_MOESM4_ESM.txt--Unnamed_386
Caption: combining the ARACNe inferred TF targets and the TF target database (ARACNe_hTFtarget_combined, Supplementary Table **S3**)  Supplementary Table S3
Genes (6): ANO6 GJC2 CDC7 TKT LRATD1 NAMPT

Column: 41419_2023_5788_MOESM4_ESM.txt--Unnamed_387
Caption: combining the ARACNe inferred TF targets and the TF target database (ARACNe_hTFtarget_combined, Supplementary Table **S3**)  Supplementary Table S3
Genes (6): TRAPPC9 CCDC77 TNFRSF12A ZFPM1 CTSS APLP2

Column: 41419_2023_5788_MOESM4_ESM.txt--Unnamed_388
Caption: combining the ARACNe inferred TF targets and the TF target database (ARACNe_hTFtarget_combined, Supplementary Table **S3**)  Supplementary Table S3
Genes (6): TMED9 DDX3X ZNF559 PGLS LGALS3 RASAL1

Column: 41419_2023_5788_MOESM4_ESM.txt--Unnamed_389
Caption: combining the ARACNe inferred TF targets and the TF target database (ARACNe_hTFtarget_combined, Supplementary Table **S3**)  Supplementary Table S3
Genes (6): DRG2 CBR4 ADAMTS14 SUPT6H ORMDL2 HES7

Column: 41419_2023_5788_MOESM4_ESM.txt--Unnamed_390
Caption: combining the ARACNe inferred TF targets and the TF target database (ARACNe_hTFtarget_combined, Supplementary Table **S3**)  Supplementary Table S3
Genes (6): KMT5C NCOR2 PRPF38A FKBP11 DOCK8 EEF2

Column: 41419_2023_5788_MOESM4_ESM.txt--Unnamed_391
Caption: combining the ARACNe inferred TF targets and the TF target database (ARACNe_hTFtarget_combined, Supplementary Table **S3**)  Supplementary Table S3
Genes (6): NXF1 MBD3L1 PARVG ZMYM6 TANC1 FAAP20

Column: 41419_2023_5788_MOESM4_ESM.txt--Unnamed_392
Caption: combining the ARACNe inferred TF targets and the TF target database (ARACNe_hTFtarget_combined, Supplementary Table **S3**)  Supplementary Table S3
Genes (6): MACIR MARK2 KLF6 RDH10 ZC3HAV1 FER1L5

Column: 41419_2023_5788_MOESM4_ESM.txt--Unnamed_393
Caption: combining the ARACNe inferred TF targets and the TF target database (ARACNe_hTFtarget_combined, Supplementary Table **S3**)  Supplementary Table S3
Genes (6): LRRC45 EHD1 COTL1 RALGPS1 TGFBR2 TNFRSF8

Column: 41419_2023_5788_MOESM4_ESM.txt--Unnamed_394
Caption: combining the ARACNe inferred TF targets and the TF target database (ARACNe_hTFtarget_combined, Supplementary Table **S3**)  Supplementary Table S3
Genes (5): LMAN2L LRRC25 COL18A1 GARRE1 SLC29A1

Column: 41419_2023_5788_MOESM4_ESM.txt--Unnamed_395
Caption: combining the ARACNe inferred TF targets and the TF target database (ARACNe_hTFtarget_combined, Supplementary Table **S3**)  Supplementary Table S3
Genes (5): AKT2 TARDBP UBA52 TRIM56 MINK1

Column: 41419_2023_5788_MOESM4_ESM.txt--Unnamed_396
Caption: combining the ARACNe inferred TF targets and the TF target database (ARACNe_hTFtarget_combined, Supplementary Table **S3**)  Supplementary Table S3
Genes (5): MYDGF CLN3 SNRNP200 SPPL2A EXTL3

Column: 41419_2023_5788_MOESM4_ESM.txt--Unnamed_397
Caption: combining the ARACNe inferred TF targets and the TF target database (ARACNe_hTFtarget_combined, Supplementary Table **S3**)  Supplementary Table S3
Genes (5): FARSA SLC2A5 EHBP1L1 MRC2 HNRNPM

Column: 41419_2023_5788_MOESM4_ESM.txt--Unnamed_398
Caption: combining the ARACNe inferred TF targets and the TF target database (ARACNe_hTFtarget_combined, Supplementary Table **S3**)  Supplementary Table S3
Genes (5): NCOR1 MLXIP ZNF710 SYTL3 PRKD2
